Paper: PMC11466168
Source: Rummagene, which extracts columns of genes from supplementary tables. Genes are given as human symbols even where the study used another organism, and not in the table's order.

Column: medi-103-e38694.nxml-Table_2-Nearest_gene
Genes (17): APBA2, XKR4, CDH18, FARS2, TAS2R7, CFAP77, PDE4D, CUX2, OAZ2, ROS1, ZPLD1, RAPGEF5, RBFOX3, KCNH5, TRIOBP, GNGT1, STAG1
